Paper: PMC11555969
Gene lists read by software from the paper's tables and supplementary files (Rummagene). Names were converted to human gene symbols, whatever the organism studied; row order is not kept.

Column: 12879_2024_10132_MOESM5_ESM.pdf-0-Unnamed_0
Genes (9): IL10 IL15 IL17A IL18 IL2 IL4 IL5 IL6 IL7
